Gene lists read by software from the paper's tables and supplementary files (Rummagene). Names were converted to human gene symbols, whatever the organism studied; row order is not kept.

Genes (11): FUNDC1, HSPA9, ITPR1, ITPR2, ITPR3, PARK7, PDZD8, VAPB, VDAC1, VDAC2, VDAC3
Column: v1.xml-Table_1-Protein_genename

Paper: PMC12403979
